Source: Rummagene, which extracts columns of genes from supplementary tables. Genes are given as human symbols even where the study used another organism, and not in the table's order.

Genes (11): BRAF, RAF1, SOS1, CBL, MAP2K1, MAP2K2, NRAS, SHOC2, KRAS, PTPN11, HRAS
Column: pone.0103491.s001.xlsx-Sheet1-Table_S1_Primer_sequences_for_microdroplet_PCR_and_the_length_of_resultant_amplicons; pone.0103491.s002.xlsx-Sheet2-Gene
Caption: Primers used to amplify these genes were designed using the RainDance primer design pipeline (**Table S1**)  Primer sequences for microdroplet PCR and the length of resultant amplicons. (XLSX)  Click here for additional data file

Paper: PMC4110027
